Paper: PMC11853955
Source: Rummagene, which extracts columns of genes from supplementary tables. Genes are given as human symbols even where the study used another organism, and not in the table's order.

Column: diagnostics-15-00447.nxml-Table_2-Symbol
Genes (29): CA1, CAPZA1, DLST, H1-5, H1-6, H2AC21, HADHA, HBD, HMGN3, HNRNPK, HSPA2, IDH2, KRT1, PGK1, PGK2, PPP1R35, PRDX2, PRG2, RAB7A, RASSF3, RIOX1, RPL30, SYNCRIP, TALDO1, TMEM234, TNKS2, TUBB4A, UQCC3, VIT
